Gene lists read by software from the paper's tables and supplementary files (Rummagene). Names were converted to human gene symbols, whatever the organism studied; row order is not kept.

Genes (636): ABCA3, ABCA8, ABCC1, ABCC3, ABCC9, ABCG1, ABL1, ABLIM1, ACP1, ACRV1, ACSL4, ACVR1B, ADAM12, ADAM17, ADAM28, ADAMTS2, ADAR, ADARB1, ADD1, ADD2, ADD3, ADK, AFP, AGL, AGPAT1, AGTR1, AHCYL1, AIF1, AIM2, AK2, ANK1, ANK2, ANK3, ANP32A, ANXA11, ANXA6, ANXA7, AOC2, AP2S1, APAF1, APOE, APOL1, ARHGAP6, ARHGDIB, ARID4A, ARRB1, ARSD, ASIC1, ASNS, ATN1, ATP6V0A2, ATP8B1, ATRN, ATXN1, ATXN2L, ATXN3, AXL, B2M, BABAM2, BAG1, BAG6, BAIAP2, BAX, BCAP29, BCL10, BCL11A, BCL11B, BCL3, BCL6, BCL7A, BCL7B, BCL7C, BCL9, BCR, BLNK, BMI1, BMP1, BMPR2, BNIP1, BRCA1, BRCC3, BST2, BTG1, BTRC, C1QBP, C1R, C3, C5AR1, C7, CACNA1C, CADM1, CALB2, CASP10, CBFB, CCL11, CCL18, CCL19, CCL21, CCL3, CCL4, CCL5, CCNE2, CCR1, CCR2, CCR5, CCR6, CD151, CD163, CD164, CD1E, CD2, CD247, CD28, CD3D, CD4, CD48, CD59, CD6, CD69, CD72, CD74, CD79A, CD79B, CD80, CD83, CD86, CD8A, CD93, CD96, CDC25B, CDC25C, CDK10, CEACAM1, CHRD, CHST4, CHUK, CLC, CLCN7, CLK2, CLK3, CLN5, CLN6, CLTA, CLTB, CMKLR1, CNIH1, CNOT4, CNP, CNR2, COPS2, COPS3, CRK, CST7, CTBP2, CTRL, CTSC, CTSS, CUL2, CX3CL1, CXCL11, CXCL12, CXCL13, CXCL14, CXCL8, CXCL9, CXCR4, CYB561, CYP2A7, CYTH1, DCN, DCTN1, DCTN3, DDAH2, DDR1, DDX11, DDX17, DDX28, DDX39A, DEFB1, DHPS, DHX9, DIAPH2, DIO2, DMBT1, DMD, DNM1L, DPP4, DSC2, DSC3, DSG3, DUSP3, DYRK2, EDNRB, EIF2AK2, EIF2AK3, ELP1, ENPP2, ESR1, ETS1, ETV1, ETV4, ETV5, ETV6, EXO1, F11, F3, F7, F8, FAM193A, FAS, FASLG, FBL, FBLN1, FBXO7, FCER1A, FCER1G, FCGBP, FCGR2A, FCGR2B, FCGR3A, FCGR3B, FCGRT, FDXR, FEZ1, FGFR1, FGFR2, FGFR3, FGFR4, FGG, FKBP1A, FOLH1, FOLR1, FOXN2, FOXP3, FRAT1, FRAT2, FST, FXYD1, FXYD2, FXYD3, FYB1, GABBR1, GABBR2, GABPB1, GABPB2, GABRE, GAS7, GBP2, GCDH, GEM, GGT1, GIMAP5, GLI2, GLRB, GM2A, GMPPB, GNLY, GOLGA2, GPD2, GPR183, GPR65, GPRC5C, GRB10, GRK6, GYPC, GZMA, GZMB, GZMK, H2AZ2, H4C11, H4C12, HACD3, HBB, HDAC7, HFE, HIVEP2, HLA-A, HLA-B, HLA-C, HLA-DMA, HLA-DMB, HLA-DOA, HLA-DPA1, HLA-DPB1, HLA-DQA1, HLA-DQB1, HLA-DRB1, HLA-DRB4, HLA-DRB5, HLA-G, HMMR, HNRNPR, HSPA1A, IARS1, ICA1, IDS, IFI6, IFITM2, IFNA16, IFNA4, IFNA5, IFNA7, IFNAR2, IFNG, IFNGR1, IGBP1, IGL, IGSF1, IGSF3, IGSF6, IKBKB, IKBKE, IKBKG, IL10, IL10RB, IL12A, IL12B, IL13RA1, IL15, IL16, IL18, IL18R1, IL1B, IL1R1, IL1R2, IL1RAP, IL27RA, IL2RB, IL2RG, IL32, IL4R, IL6R, IL6ST, IL7R, ILF3, INPP4A, IRAK1, IRF7, IRF8, ISLR, ITGA3, ITGB1BP1, ITGB4, ITK, JCHAIN, JUP, KDELR3, KDSR, KIFC1, KIT, LAIR1, LAIR2, LAMC2, LAMP2, LAT, LCK, LCP2, LDLRAD4, LEPR, LGALS3BP, LGALS8, LGALS9, LIG3, LILRA2, LILRA4, LILRA5, LILRA6, LILRB1, LILRB2, LILRB3, LILRB4, LILRB5, LIMK2, LMO2, LRP8, LTB, LTF, LY6H, LY75, LYN, MAL, MAP3K14, MAP3K4, MAP3K7, MAPRE2, MAPT, MARK2, MATN2, MBD1, MBD2, MBP, MCAM, MCL1, MEOX1, METTL1, MFAP2, MFAP5, MICA, MICB, MIF, MLANA, MMP19, MMP25, MPZL1, MR1, MS4A1, MS4A2, MSC, MTCP1, MTRR, MUC1, MVP, MYH11, MYO9B, NAF1, NAMPT, NCF4, NCOR2, NCR3, NEBL, NET1, NFAT5, NFATC1, NFATC3, NFKB1, NFKB2, NFKBIA, NFKBIE, NFRKB, NFX1, NFYA, NKIRAS2, NKRF, NOD1, NOX1, NPTN, NR4A2, NRCAM, NSD3, NUCB1, OAS1, OAS2, OCRL, OGG1, PARD3, PBK, PBX1, PBX2, PBX3, PDE1C, PDGFB, PEG3, PER2, PF4V1, PGR, PHB2, PHF1, PIGA, PLAGL1, PLD1, PLD2, PMAIP1, PML, PNMT, POLR1G, PON2, POU2AF1, POU2F2, PPIB, PPP1R11, PRKRA, PRMT1, PRNP, PRRC2A, PRRX1, PSAP, PSEN1, PSEN2, PSMB10, PSMB9, PTCRA, PTGER4, PTPRO, RAB1A, RACK1, RALY, RAMP3, RANBP3, RASA1, RBM26, RBM5, RBMS1, RELA, RELB, RFX5, RFXANK, RGS1, RGS11, RGS9, RIPK2, RNPEP, RO60, ROR2, RPGR, RRAGB, S100A4, S100A8, S100A9, SC5D, SECTM1, SEMA3C, SEMA3F, SEMA4C, SEMA4D, SEMA4F, SEMA4G, SH2D1A, SH2D2A, SIGMAR1, SIM2, SIRT2, SIRT5, SIVA1, SKAP1, SKAP2, SKIC2, SLAMF1, SLC12A4, SLC25A14, SLC3A2, SMN1, SNRNP35, SNRPB, SNRPB2, SNRPD2, SNRPD3, SNRPF, SNRPG, SNRPN, SNURF, SORBS2, SP2, SP3, SPN, SSTR2, SSX2, ST7, STAM2, STAT1, STAT5A, STAU1, SVIL, SYK, TAC1, TACR1, TAL1, TANK, TAP1, TAP2, TAX1BP1, TBK1, TBX1, TBXAS1, TCF12, TCF3, TCF7, TCF7L2, TCIRG1, TCTA, TDRD7, TECR, TERF1, TGFB2, TIA1, TIAL1, TIE1, TKT, TLR1, TLR2, TLR3, TLR4, TLR5, TLR6, TNFAIP6, TNFRSF14, TNFRSF17, TNFRSF25, TNFRSF6B, TNFRSF9, TNFSF11, TOR1A, TRA, TRAF2, TRAF6, TRAT1, TRB, TRD, TREM1, TRG, TRIM13, TRIM22, TRIOBP, TRPC6, TSPO, UBB, UBE2L3, UBE2V1, UBE2V2, UPF3A, UPF3B, USP9X, VBP1, VCAN, VCL, VEGFC, VHL, VIPR1, VPS41, WDR1, WHR1, WT1, XRCC4, XRCC5, YWHAQ, YY1, ZAP70, ZEB1, ZFAND5, ZFP36L2, ZFYVE9, ZNF10, ZNF148, ZNF177, ZNF280A, ZNF282, ZNRD2
Column: 1479-5876-3-32-S6.xls-Tabelle1-Unnamed_1
Caption: genes (1,025) were identified and excluded. The complete list of excluded genes is available (**Additional file 6**)  Additional File 6contains complete list of genes related to immune system (1,025), which were excluded from the analysis  Click here for file

Genes (49): AIF1, APOBEC3G, BCL2A1, CASP1, CD27, CD37, CD3E, CD52, CHST6, CORO1A, CSF2RB, CSNK1A1, CYBA, CYBB, CYTIP, DOCK2, GNLY, ICAM2, IDO1, IL10RA, IL21R, IRF4, ISG20, ITGB2, ITSN1, LCK, LMOD1, MCM4, MCM5, MS4A6A, NCF1, NEK2, NKG7, PBLD, PPP1R16B, PPP2R1B, PRKX, PTPRC, PTPRCAP, RAC2, RASSF4, SAMSN1, SLC2A3, SORL1, SOS1, TACC1, THEMIS2, TNFAIP8, UBD
Column: 1479-5876-3-32-S7.xls-Tabelle1-Unnamed_1
Caption: number of genes by 61. The list of the excluded 61 genes is available (**Additional file 7**)  Additional File 7contains list of 61 genes. Those genes were excluded from the analysis by comparing breast tumor's gene expression profiles with expression profiles of normal blood vessels, adipose and muscle tissue samples  Click here for file

Genes (53): ADAMDEC1, APBB2, ARL3, ARMCX2, BTBD2, BTF3, CCNB2, CD53, CDC50B, CLDN5, CSE1L, DCTN4, DDB2, DKC1, EGR2, EIF4B, EXOSC9, FHL1, FHL2, FLNB, FMOD, GBP1, GIGYF2, GLT8D1, GRP, HDAC2, IGFBP4, IMPDH2, KPNA2, LIG1, LRFN4, MAD2L1, MAPK3, MAPT, NME7, PCMT1, PLA2G7, RAB31, RHEB, RPL17, SEMA3C, SERBP1, SLAMF8, SLC1A1, SMC1A, SSR1, STK26, TDO2, TFEC, TFRC, UBE2S, VCAM1, XPA
Column: 1479-5876-3-32-S8.doc-0-Gene_Symbol
Caption: combined these 2 genes with 57 most discriminative genes from 264 filtered probe sets (**Additional file 8**)  Additional File 8contains EC predictor  Click here for file

Genes (533): ABAT, ACADSB, ACE2, ACOT9, ACOX2, ACTR3, ADCY9, ADD1, ADGRB2, ADGRG6, ADH1B, ADIRF, ADM, AGR2, AGTR1, AHNAK, AK3, AKR7A3, AMD1, ANKRA2, ANP32E, ANXA9, AP1G1, AP2B1, APBB3, APOBEC3B, APPBP2, AR, ARAP2, AREG, ARNT2, ASCL1, ASPM, ASPN, ASS1, ASTN2, ATG12, ATG14, ATP11A, ATP6V1B1, ATP6V1C2, AURKA, BBOX1, BBS4, BCAM, BCL2, BEST1, BHLHE40, BIRC5, BMPR1B, BTF3, BTG3, BUB1, BYSL, C2CD5, C4A, C4B, CA12, CACNA1D, CACNA2D2, CALML5, CALR, CAMLG, CAP2, CAPN6, CBS, CCL18, CCL8, CCNA2, CCND1, CCNE1, CD24, CD38, CDC20, CDC6, CDH3, CEACAM6, CEBPB, CELSR1, CELSR2, CENPA, CENPE, CENPN, CERS2, CFB, CFD, CHAD, CHD1, CHI3L1, CHST2, CILP, CIRBP, CISH, CITED1, CLCA2, CLDN1, CLGN, CLIC3, CLSTN2, CMC2, COL14A1, COL4A5, COX15, CP, CPB1, CRABP1, CRABP2, CRIP1, CRISP3, CRLF1, CRNKL1, CRYAB, CSAD, CSNK1A1, CSRNP2, CSRP2, CST2, CST3, CST4, CSTB, CTDSP1, CTPS1, CX3CR1, CXCL10, CYP2B6, CYP39A1, CYP4B1, CYP4F8, DACH1, DBNDD2, DHCR7, DHRS2, DIO1, DKK1, DLG5, DMXL1, DSC2, DUSP4, ECI1, EEF1A2, EFCAB14, EGFR, ELAPOR1, ELF5, ELOVL2, EMC1, EML2, EPHX2, ERBB3, ERBIN, ESR1, EVC, EVL, EZH1, FAAH, FABP4, FABP7, FADS2, FAM114A2, FAM13B, FAM234B, FBLN1, FBP1, FBXL5, FDX1, FGR, FKBP1A, FKBP5, FLNB, FMO5, FOXA1, FOXC1, FOXM1, FUT3, GAK, GAL, GALNT3, GALNT6, GALNT7, GAMT, GATA3, GATAD1, GDI1, GFRA1, GLI3, GLRB, GLRX3, GMDS, GOLGB1, GP2, GPRC5B, GSTM1, GSTM3, GSTP1, GSTZ1, GTF2F1, H2BC21, HEMK1, HLA-DOB, HMGA1, HMGB3, HMGCS2, HOMER3, HPN, HPX, HSD17B2, HSD17B4, HSPA1A, HSPA2, HSPA4, HTR2B, ICAM1, IDH2, IDI1, IDUA, IFT74, IFT88, IGF1R, IGF2, IGFBP2, IKBKB, IL20RA, IL6ST, IMPA2, INPP4B, INPP5J, INSM1, IRS1, ISG20, ITGA6, ITGB1BP1, ITGB4, ITPR1, IVNS1ABP, KATNIP, KCMF1, KCNJ3, KCNN4, KIAA0232, KIF13B, KIF2C, KIF5C, KLHDC2, KLHL3, KLK6, KLK7, KRT16, KRT17, KRT18, KRT23, KRT5, KRT6A, KRT6B, KRT7, KTN1, KYNU, LAD1, LAMA3, LAMP3, LAMP5, LBP, LCN2, LDLRAD4, LGALS8, LGALSL, LPIN1, LRBA, LRP2, LRP8, LRRC17, LY6E, LZTFL1, MAGED2, MALL, MAOB, MAP1LC3B, MAPT, MARCKS, MARF1, MATN3, MCCC2, MCM10, MDFI, MDH1, ME1, MEAK7, MED1, MELK, MEN1, MET, MFAP3, MFAP4, MIA, MID1, MKI67, MLPH, MMP1, MMP12, MMP14, MMP7, MMP9, MNX1, MS4A4A, MSL3, MSX2, MTCL1, MVD, MYB, MYBL2, MYO10, MYO5C, MYO6, MZF1, N4BP2L2, NASP, NAT1, NDRG1, NDUFAF4, NEBL, NECAB3, NEDD4L, NEK9, NFIL3, NKTR, NME3, NME5, NMU, NOVA1, NPY1R, NUMA1, OGA, OGN, OLFM1, OLFM4, OMD, ORM1, OVOL2, P4HTM, PABPC4, PADI2, PALM, PCLO, PCSK6, PDE4B, PDK1, PDK2, PDS5B, PDZK1, PDZK1IP1, PEG10, PERP, PFKP, PGM1, PGRMC2, PHF20, PHGDH, PIP, PIR, PLA2G4A, PLAAT1, PLAAT3, PLAAT4, PLAT, PLIN1, PLIN2, PLK1, PLXNB1, PLXNB3, PNPLA4, PPP1R3C, PRAME, PRC1, PRDM4, PRDX4, PROM1, PSMF1, PSMG1, PTGER3, PTGS2, PTP4A2, PTPRN2, PTPRT, PUM3, PVALB, QDPR, QPRT, RAB17, RAB26, RAD51AP1, RAI2, RALGPS1, RARA, RARRES1, RBM39, RBM5, RECQL4, REEP5, REPS2, RET, RHOB, RNASE4, RNF14, RPP40, RRAGD, RRAS2, RRM2, RSU1, RTN2, S100A7, S100P, SALL2, SAP18, SCGB1D2, SCGB2A1, SCGB2A2, SCNN1A, SCUBE2, SDR39U1, SECISBP2, SELENBP1, SEMA3B, SEMA3F, SERBP1, SERPINA5, SERPINB5, SFRP1, SGK1, SH3BGRL, SIRT3, SKP1, SKP2, SLC11A2, SLC16A3, SLC16A6, SLC19A2, SLC22A5, SLC24A1, SLC25A16, SLC27A2, SLC34A2, SLC39A6, SLC44A4, SLC5A6, SLC6A14, SLC7A2, SLC7A5, SLC7A8, SLPI, SMARCC2, SMCO4, SMN1, SNRNP70, SOD2, SOX10, SOX11, SOX4, SPDEF, SPOP, SPP1, SRD5A1, SREBF1, SRPK1, SRRM2, SRSF5, SSBP2, SSR1, ST14, ST6GAL1, ST8SIA1, STARD13, STC2, STK32B, STK39, SULT1A1, SULT1A2, SYT1, TBX3, TCEA2, TCEAL1, TES, TESMIN, TFAP2B, TFF1, TFF3, TIGAR, TJP3, TM7SF2, TMBIM6, TNFRSF21, TNNT1, TNXB, TOGARAM1, TOX3, TPBG, TPSAB1, TPSB2, TPX2, TRAF5, TRAK1, TRIM2, TRIM29, TRIM8, TRIP13, TRPS1, TRPV6, TSPAN13, TSPOAP1, TTK, UBE2B, UBE2C, UBE2E3, UBE3B, UBR5, UCHL3, UGCG, UNG, UQCRH, VAV3, VEGFA, VEZF1, VGLL1, WAPL, WFDC2, WFS1, WNT4, WWP1, XBP1, YBX1, ZBTB18, ZDHHC17, ZIC1, ZNF214, ZNF263
Column: 1479-5876-3-32-S5.xls-Tabelle1-Unnamed_1
Caption: study. The complete gene list and expression data within the two cohorts is available (**Additional file 5**)  Additional File 5contains the complete gene list and expression data within the two cohorts of patients with ER positive and ER negative status  Click here for file

Genes (40): ADAMDEC1, ARMCX2, BTBD2, BTF3, CCNB2, CD53, CSE1L, DCTN4, DDB2, DKC1, EGR2, EIF4B, EXOSC9, FHL1, FHL2, FLNB, FMOD, GBP1, GRP, HDAC2, IGFBP4, IMPDH2, KPNA2, MAD2L1, MAPK3, MAPT, NME7, PCMT1, RAB31, RHEB, SERBP1, SLC1A1, SMC1A, STK26, TDO2, TFEC, TFRC, UBE2S, VCAM1, XPA
Column: 1479-5876-3-32-S11.xls-HG-U133A_raw-Gene_Description; 1479-5876-3-32-S11.xls-HG-U133A_normalized-Gene_Description; 1479-5876-3-32-S11.xls-TaqMan_raw-Gene_Description; 1479-5876-3-32-S11.xls-TaqMan_ct-Gene_Description; 1479-5876-3-32-S11.xls-TaqMan_normalized-Gene_Description
Caption: platforms independently. Raw and normalized data for Affymetrix and TaqMan platforms are shown in **Additional file 11**  Additional File 11contains Affymetrix and TaqMan raw and normalized data for 46 genes and 32 primary breast tumors (confirmation study of expression measurements by real-time RT-PCR)  Click here for file

Genes (21): ARL3, ASNS, BTBD2, CCNG1, CD2BP2, DCTN4, DDB2, DKC1, EXOSC9, GIGYF2, GNG12, HDAC2, IMPDH2, LIG1, MAD2L1, MKI67, PDHB, PLA2G7, PRKAB1, RPL17, SRR
Column: 1479-5876-3-32.nxml--Gene_Symbol
Caption: 2. A combined list containing 31 probe sets was used for model validation (Table **5**)  Top 31 genes extracted from two different models from PLS-DA SIMCAKPNA2HDAC2PRKAB1IMPDH2YR-29CD2BP2FHL2DDB2ASNSXPAPLA2G7BTBD2CCNG1PDHBMKI67TNRC15RPL17GNG12DKC1DCTN4FLJ20273FLJ11323MGC11242SRRARL3CCNB2MAD2L1LIG1PMSCL1APBB2

Paper: PMC1201176
